Paper: PMC11210239
Source: Rummagene, which extracts columns of genes from supplementary tables. Genes are given as human symbols even where the study used another organism, and not in the table's order.

Column: aging-16-205889-s002.pdf-0-Id
Genes (31): MEIS1, TLR3, AOC3, ANO6, MYLK, DES, CDC42EP3, PRICKLE2, SLC24A3, DDR2, FAXDC2, ZNF185, FLNA, ATP2B4, PTGIS, TGFBR3, RAB9B, MYH11, PDGFC, CNN1, TNS1, ACTG2, GPR161, HSPB8, C3orf70, SYNPO2, KCNMB1, CAV2, LMOD1, MARCKSL1, PLN

Column: aging-16-205889-s002.pdf-1-Id
Genes (7): CDC42EP3, MYLK, ACTG2, MYH11, DDR2, MARCKSL1, LMOD1
